Paper: PMC4894646
Source: Rummagene, which extracts columns of genes from supplementary tables. Genes are given as human symbols even where the study used another organism, and not in the table's order.

Column: v1.xml-Table_1-Site; v1.xml-Table_2-Site
Genes (6): C2 C3 C4A C5 C6 C7
